Gene lists read by software from the paper's tables and supplementary files (Rummagene). Names were converted to human gene symbols, whatever the organism studied; row order is not kept.

Genes (7): MLH1, MLH3, MSH2, MSH3, MSH6, PMS1, PMS2
Column: jhd-10-jhd200423.nxml--Effect
Caption: and FRDA YAC mice involve proteins that are critical for normal mismatch repair (MMR) (**Table 1**)  The role of MutS and MutL proteins in somatic instability in mouse models of the FXDs, FRDA and HDMSH2MSH3MSH6MLH1MLH3PMS1PMS2

Paper: PMC7990428
